Gene lists read by software from the paper's tables and supplementary files (Rummagene). Names were converted to human gene symbols, whatever the organism studied; row order is not kept.

Genes (27): ABL1, AKT1, AKT2, AKT3, ALK, APC, AR, ARAF, ARFRP1, ARID1A, ARID2, ASXL1, ATM, ATR, ATRX, AURKA, AURKB, AXL, BAP1, BARD1, BCL2, BCL2L2, BCL6, BCOR, BCORL1, BLM, BRAF
Column: CNCR-124-1358-s001.xlsx-Table_S1-CNCR_31125_e_Supporting_Information_TABLE_S1_Gene_lists_for_Version_1_v1_of_the_FoundationOne_Assay
Caption: Supporting Information Table T1 and T2  Click here for additional data file

Genes (30): ALK, BRCA1, BRCA2, BRIP1, BTK, CARD11, CBFB, CBL, CCND1, CCND2, CCND3, CCNE1, CD79A, CD79B, CDC73, CDH1, CDK12, CDK4, CDK6, CDK8, CDKN1B, CDKN2A, CDKN2B, CDKN2C, CEBPA, CHEK1, CHEK2, CIC, ETV5, RAF1
Column: CNCR-124-1358-s001.xlsx-Table_S1-Unnamed_1
Caption: Supporting Information Table T1 and T2  Click here for additional data file

Genes (29): BCR, CREBBP, CRKL, CRLF2, CSF1R, CTCF, CTNNA1, CTNNB1, DAXX, DDR2, DNMT3A, DOT1L, EGFR, EMSY, EP300, EPHA3, EPHA5, EPHB1, ERBB2, ERBB3, ERBB4, ERG, ESR1, ETV6, EZH2, FANCA, FANCC, RARA, TENT5C
Column: CNCR-124-1358-s001.xlsx-Table_S1-Unnamed_2
Caption: Supporting Information Table T1 and T2  Click here for additional data file

Genes (29): BCL2, EWSR1, FANCD2, FANCE, FANCF, FANCG, FANCL, FBXW7, FGF10, FGF14, FGF19, FGF23, FGF3, FGF4, FGF6, FGFR1, FGFR2, FGFR3, FGFR4, FLT1, FLT3, FLT4, FOXL2, GATA1, GATA2, GATA3, GNA11, GNA13, RET
Column: CNCR-124-1358-s001.xlsx-Table_S1-Unnamed_3
Caption: Supporting Information Table T1 and T2  Click here for additional data file

Genes (30): ADGRA2, BRAF, GNAQ, GNAS, GRIN2A, GSK3B, HGF, HRAS, IDH1, IDH2, IGF1R, IKBKE, IKZF1, IL7R, INHBA, IRF4, IRS2, JAK1, JAK2, JAK3, JUN, KDM5A, KDM5C, KDM6A, KDR, KEAP1, KIT, KLHL6, KMT2A, ROS1
Column: CNCR-124-1358-s001.xlsx-Table_S1-Unnamed_4
Caption: Supporting Information Table T1 and T2  Click here for additional data file

Genes (28): EGFR, KMT2A, KRAS, LRP1B, MAP2K1, MAP2K2, MAP2K4, MAP3K1, MCL1, MDM2, MDM4, MED12, MEF2B, MEN1, MET, MITF, MLH1, MPL, MRE11, MSH2, MSH6, MTOR, MUTYH, MYC, MYCL, MYCN, MYD88, TMPRSS2
Column: CNCR-124-1358-s001.xlsx-Table_S1-Unnamed_5
Caption: Supporting Information Table T1 and T2  Click here for additional data file

Genes (28): ETV1, KAT6A, NF1, NF2, NFE2L2, NFKBIA, NKX2-1, NOTCH1, NOTCH2, NPM1, NRAS, NTRK1, NTRK2, NTRK3, NUP93, PAK3, PALB2, PAX5, PBRM1, PDGFRA, PDGFRB, PDK1, PIK3CA, PIK3CG, PIK3R1, PIK3R2, PPP2R1A, PRDM1
Column: CNCR-124-1358-s001.xlsx-Table_S1-Unnamed_6
Caption: Supporting Information Table T1 and T2  Click here for additional data file

Genes (29): ETV4, PDGFRA, PRKAR1A, PRKDC, PTCH1, PTEN, PTPN11, RAD50, RAD51, RAF1, RARA, RB1, RET, RICTOR, RNF43, RPTOR, RUNX1, SETD2, SF3B1, SMAD2, SMAD4, SMARCA4, SMARCB1, SMO, SOCS1, SOX10, SOX2, SPEN, SPOP
Column: CNCR-124-1358-s001.xlsx-Table_S1-Unnamed_7
Caption: Supporting Information Table T1 and T2  Click here for additional data file

Genes (20): CCN6, SRC, STAG2, STAT4, STK11, SUFU, TET2, TGFBR2, TNFAIP3, TNFRSF14, TOP1, TP53, TSC1, TSC2, TSHR, VHL, WT1, XPO1, ZNF217, ZNF703
Column: CNCR-124-1358-s001.xlsx-Table_S1-Unnamed_8
Caption: Supporting Information Table T1 and T2  Click here for additional data file

Genes (35): ABL1, ABL2, ACVR1B, AKT1, AKT2, AKT3, ALK, APC, AR, ARAF, ARFRP1, ARID1A, ARID1B, ARID2, ASXL1, ATM, ATR, ATRX, AURKA, AURKB, AXIN1, AXL, BAP1, BARD1, BCL2, BCL2L1, BCL2L2, BCL6, BCOR, BCORL1, BCR, BLM, BRAF, BRCA1, BRCA2
Column: CNCR-124-1358-s001.xlsx-Table_S2-CNCR_31125_e_Supporting_Information_TABLE_S2_Gene_lists_for_Version_2_v2_of_the_FoundationOne_Assay
Caption: Supporting Information Table T1 and T2  Click here for additional data file

Genes (36): BRCA1, BRCA2, BRD4, BRIP1, BTG1, BTK, CARD11, CBFB, CBL, CCND1, CCND2, CCND3, CCNE1, CD274, CD79A, CD79B, CDC73, CDH1, CDK12, CDK4, CDK6, CDK8, CDKN1A, CDKN1B, CDKN2A, CDKN2B, CDKN2C, CEBPA, CHD2, CHD4, CHEK1, CHEK2, CIC, CREBBP, CRKL, CRLF2
Column: CNCR-124-1358-s001.xlsx-Table_S2-Unnamed_1
Caption: Supporting Information Table T1 and T2  Click here for additional data file

Genes (37): CSF1R, CTCF, CTNNA1, CTNNB1, CUL3, CYLD, DAXX, DDR2, DICER1, DNMT3A, DOT1L, EGFR, EP300, EPHA3, EPHA5, EPHA7, EPHB1, ERBB2, ERBB3, ERBB4, ERG, ERRFI1, ESR1, ETV1, ETV4, EZH2, FANCA, FANCC, FANCD2, FANCE, FANCF, FANCG, FANCL, FAS, FAT1, FBXW7, TENT5C
Column: CNCR-124-1358-s001.xlsx-Table_S2-Unnamed_2
Caption: Supporting Information Table T1 and T2  Click here for additional data file

Genes (37): ADGRA2, ETV5, ETV6, FGF10, FGF14, FGF19, FGF23, FGF3, FGF4, FGF6, FGFR1, FGFR2, FGFR3, FGFR4, FH, FLCN, FLT1, FLT3, FLT4, FOXL2, FOXP1, FRS2, FUBP1, GABRA6, GATA1, GATA2, GATA3, GATA4, GATA6, GLI1, GNA11, GNA13, GNAQ, GNAS, GRIN2A, GRM3, GSK3B
Column: CNCR-124-1358-s001.xlsx-Table_S2-Unnamed_3
Caption: Supporting Information Table T1 and T2  Click here for additional data file

Genes (32): FGFR2, FGFR3, H3-3A, HGF, HNF1A, HRAS, HSD3B1, HSP90AA1, IDH1, IDH2, IGF1R, IGF2, IKBKE, IKZF1, IL7R, INHBA, INPP4B, IRF2, IRF4, IRS2, JAK1, JAK2, JAK3, JUN, KDM5A, KDM5C, KDM6A, KDR, KEAP1, KEL, KIT, KLHL6
Column: CNCR-124-1358-s001.xlsx-Table_S2-Unnamed_4
Caption: Supporting Information Table T1 and T2  Click here for additional data file

Genes (35): KRAS, LMO1, LRP1B, LYN, LZTR1, MAGI2, MAP2K1, MAP2K2, MAP2K4, MAP3K1, MCL1, MDM2, MDM4, MED12, MEF2B, MEN1, MET, MITF, MLH1, MPL, MRE11, MSH2, MSH6, MTOR, MUTYH, MYB, MYC, MYCN, MYD88, NF1, NF2, NFE2L2, NFKBIA, NKX2-1, NOTCH1
Column: CNCR-124-1358-s001.xlsx-Table_S2-Unnamed_5
Caption: Supporting Information Table T1 and T2  Click here for additional data file

Genes (35): NOTCH2, NOTCH3, NPM1, NRAS, NSD1, NTRK1, NTRK2, NTRK3, NUP93, PAK3, PALB2, PAX5, PBRM1, PDCD1LG2, PDGFRA, PDGFRB, PDK1, PIK3C2B, PIK3CA, PIK3CB, PIK3CG, PIK3R1, PIK3R2, PLCG2, PMS2, POLD1, POLE, PPP2R1A, PRKCI, PRKDC, PRKN, PRSS8, PTCH1, PTEN, PTPN11
Column: CNCR-124-1358-s001.xlsx-Table_S2-Unnamed_6
Caption: Supporting Information Table T1 and T2  Click here for additional data file

Genes (36): PDGFRA, QKI, RAC1, RAD50, RAD51, RAF1, RANBP2, RARA, RB1, RBM10, RET, RICTOR, RNF43, ROS1, RPTOR, RUNX1, RUNX1T1, SDHA, SDHB, SDHC, SDHD, SETD2, SF3B1, SLIT2, SMAD2, SMAD3, SMAD4, SMARCA4, SMARCB1, SMO, SNCAIP, SOCS1, SOX10, SOX2, SOX9, SPEN
Column: CNCR-124-1358-s001.xlsx-Table_S2-Unnamed_7
Caption: Supporting Information Table T1 and T2  Click here for additional data file

Genes (33): CCN6, RET, ROS1, SPOP, SPTA1, SRC, STAG2, STAT3, STAT4, STK11, SUFU, SYK, TAF1, TBX3, TET2, TGFBR2, TMPRSS2, TNFAIP3, TNFRSF14, TOP1, TOP2A, TP53, TSC1, TSC2, TSHR, U2AF1, VEGFA, VHL, WT1, XPO1, ZBTB2, ZNF217, ZNF703
Column: CNCR-124-1358-s001.xlsx-Table_S2-Unnamed_8
Caption: Supporting Information Table T1 and T2  Click here for additional data file

Paper: PMC5900732
